Paper: PMC9273433
Source: Rummagene, which extracts columns of genes from supplementary tables. Genes are given as human symbols even where the study used another organism, and not in the table's order.

Column: BMRI2022-9565136.nxml--Gene
Genes (6): IL1A, IL6, SOD1, SOD2, TET1, TNF
